Paper: PMC5664374
Source: Rummagene, which extracts columns of genes from supplementary tables. Genes are given as human symbols even where the study used another organism, and not in the table's order.

Column: BMRI2017-2105610.nxml--Gene
Caption: top 10 genes that share diseases with this gene was retrieved, Tables 5 and **6**  Genes that share diseases with the query geneESR1TNFIL6TP53VEGFAARTGFB1IGF1MTHFRPTGS2
Genes (10): AR, ESR1, IGF1, IL6, MTHFR, PTGS2, TGFB1, TNF, TP53, VEGFA
